Paper: PMC12474935 (part 2 of 2)
Source: Rummagene, which extracts columns of genes from supplementary tables. Genes are given as human symbols even where the study used another organism, and not in the table's order.

Column: 41467_2025_63414_MOESM11_ESM.xlsx-Figure_4a-Unnamed_4; 41467_2025_63414_MOESM11_ESM.xlsx-Figure_4b-Unnamed_4
Genes (498): ACKR3, ACTA2, ADAMTS4, AKT1, AKT2, AKT3, AMOTL2, ANGPT1, ANGPT2, APC, ARAF, ARG1, ASCL2, ATF3, ATM, ATR, AURKA, AURKB, AXIN2, BAK1, BAX, BCL2, BCL2L1, BIRC5, BLK, BMI1, BMP1, BRAF, BRCA1, BRD4, BST2, BTLA, BUB1, C1QC, CA7, CA9, CASP8, CAV1, CCL1, CCL11, CCL17, CCL2, CCL22, CCL26, CCL28, CCL3, CCL4, CCL5, CCL7, CCL8, CCNB1, CCND1, CCNE1, CCR1, CCR10, CCR2, CCR3, CCR4, CCR5, CCR6, CCR7, CCR8, CD14, CD160, CD163, CD177, CD19, CD1B, CD1C, CD1E, CD2, CD207, CD209, CD22, CD226, CD244, CD248, CD27, CD274, CD276, CD28, CD3D, CD3E, CD3G, CD4, CD40, CD40LG, CD5, CD68, CD70, CD79A, CD79B, CD80, CD83, CD86, CD8A, CD8B, CDCA7, CDH1, CDH5, CDK2, CDK4, CDK6, CDKN1A, CDKN1B, CEACAM1, CEACAM8, CEBPB, CHEK1, CHEK2, CIITA, CLCA1, CLDN5, CLEC14A, CLEC4C, CMKLR1, COL11A1, COL1A1, COL4A1, COL5A1, COL6A3, COXFA4L2, CR2, CREBBP, CSF1, CSF1R, CSF2, CSF2RA, CSF3, CSF3R, CTLA4, CTNNB1, CTSG, CTSW, CX3CL1, CX3CR1, CXCL1, CXCL10, CXCL11, CXCL12, CXCL16, CXCL2, CXCL5, CXCL8, CXCL9, CXCR1, CXCR2, CXCR3, CXCR4, CXCR5, CXCR6, CYBB, DDIT3, DERL3, DES, DIABLO, DKK1, DNMT1, DNMT3A, DUSP1, DUSP6, E2F1, EGF, EGFR, EGR1, ELANE, ELN, ENG, EOMES, EPCAM, EPHA2, EPHA4, EPHB3, EPHB4, ERBB2, ERBB3, ESCO2, ETS1, EZH2, FABP2, FAP, FASLG, FBLN1, FCER1A, FCER2, FCGR2A, FCGR3A, FCRL5, FFAR2, FGF1, FGF2, FGFBP2, FGFR1, FGFR2, FGFR3, FLI1, FLT1, FLT4, FN1, FOS, FOSL1, FOXM1, FOXP3, FZD7, GATA3, GNLY, GPX3, GZMA, GZMB, GZMH, GZMK, HAVCR2, HDAC1, HDAC3, HGF, HIF1A, HLA-B, HLA-C, HLA-DMA, HLA-DPA1, HLA-DPB1, HLA-DQA1, HLA-DRA, HLA-DRB1, HRAS, ICAM1, ICAM2, ICAM3, ICOS, ICOSLG, IDH1, IDO1, IDO2, IFITM1, IFNAR1, IFNAR2, IFNB1, IFNG, IFNGR1, IFNGR2, IGF1, IGF1R, IKBKB, IKZF2, IKZF4, IL10, IL12A, IL12B, IL12RB2, IL13, IL17A, IL1B, IL1R2, IL21, IL22, IL23A, IL2RA, IL2RB, IL3RA, IL4, IL4I1, IL5RA, IL6, IL6R, INSR, IRF3, IRF4, IRF5, IRS1, ITGA1, ITGA4, ITGA5, ITGAM, ITGAX, ITGB1, ITGB2, ITK, JAK1, JUN, JUNB, KDR, KIR2DL4, KIR3DL2, KIT, KITLG, KLF2, KLRB1, KLRC1, KLRF1, KLRG1, KLRK1, KRAS, LAG3, LAMB3, LAMC2, LAMP3, LDHA, LEF1, LGALS9, LGR5, LGR6, LMNA, LOX, LRP1, LRP5, LRP6, LYZ, MAFB, MAML1, MAP2K1, MARCO, MCM2, MCM6, MET, MFAP5, MKI67, MLH1, MMP1, MMP11, MMP12, MMP2, MMP7, MMP9, MMRN1, MMRN2, MPO, MRC1, MS4A1, MSH2, MSH3, MSH6, MSR1, MTOR, MUC1, MUC2, MUC4, MYBL2, MYC, MYH11, MZB1, NCAM1, NCOR2, NCR1, NCR3, NEDD4, NF1, NFE2L2, NFKB1, NFKB2, NFKBIA, NKG7, NLRC5, NOS2, NOS3, NOTCH1, NRAS, NRP1, PAX5, PCNA, PDCD1, PDCD1LG2, PDGFA, PDGFB, PDGFC, PDGFRA, PDGFRB, PDK1, PDK4, PDPN, PECAM1, PGF, PGLYRP1, PIK3CA, PIK3CG, PKIB, PKM, PLA2G2A, PLK1, PLOD2, PLVAP, PMS2, POU2AF1, PPARD, PPARGC1A, PREX2, PRF1, PRKCA, PROK2, PROX1, PRTN3, PTEN, PTGDR2, PTGS2, PTK2, PTPRC, RAF1, RB1, RELA, RET, RGMB, ROR1, RORC, ROS1, S100A9, SELL, SELP, SELPLG, SERPINA1, SERPINE1, SFRP2, SH2D1B, SHARPIN, SIGLEC1, SLC13A3, SLC26A3, SMAD2, SMARCA4, SMO, SMOC2, SNAI1, SNAI2, SOCS3, SOX2, SOX9, SPP1, SPRY2, SRC, SRPRB, STAP1, STAT1, STAT3, STAT4, STAT5A, STAT6, STING1, TAP1, TAP2, TAPBP, TBK1, TBX10, TBX21, TBX3, TCF7L2, TCL1A, TEAD1, TEAD4, TEK, TGFB1, TGFB2, TGFB3, TGFBI, TGFBR1, TGFBR2, TGFBR3, TGM2, THBD, TIGIT, TLR1, TLR2, TLR9, TMEM37, TMEM59, TNC, TNF, TNFRSF13B, TNFRSF13C, TNFRSF17, TNFRSF18, TNFRSF4, TNFRSF9, TNFSF10, TNFSF4, TNFSF9, TP53, TP63, TRAT1, TREM2, TSC1, TSC2, TWIST1, VCAM1, VEGFA, VEGFB, VEGFC, VSIR, VTN, VWF, WNT3, WNT3A, WNT5A, WWTR1, XBP1, XCL1, XCR1, YAP1, ZAP70, ZBED2, ZEB1

Column: 41467_2025_63414_MOESM11_ESM.xlsx-Figure_4a-Unnamed_8; 41467_2025_63414_MOESM11_ESM.xlsx-Figure_4a-Unnamed_12; 41467_2025_63414_MOESM11_ESM.xlsx-Figure_4b-Unnamed_8; 41467_2025_63414_MOESM11_ESM.xlsx-Figure_4b-Unnamed_12
Genes (335): ACE, ACE2, ACKR1, ADAM17, ADAM28, ADAMTS1, ADGRL4, AGER, AGR3, AIF1, ANPEP, APOD, APOLD1, AQP9, AREG, ARG1, ARL14, ASCL1, ASCL2, ASCL3, ATP1B1, B2M, BAIAP2L1, BANK1, BCAS1, BMX, CA4, CALB2, CCDC78, CCL18, CCL19, CCL2, CCL21, CCL3, CCL4, CCL5, CCL8, CCNA1, CCNB2, CCR7, CD14, CD163, CD19, CD1A, CD1C, CD2, CD24, CD247, CD27, CD274, CD276, CD28, CD300E, CD33, CD34, CD38, CD3D, CD3E, CD4, CD40, CD40LG, CD44, CD68, CD70, CD79A, CD80, CD86, CD8A, CD8B, CDH1, CDK1, CEACAM8, CENPF, CFB, CFTR, CHIT1, CLDN5, CLEC10A, CLEC12A, CLEC4E, CNN1, COL5A2, COL8A1, CP, CR2, CSPG4, CSTA, CTLA4, CTSL, CTTN, CXCL10, CXCL11, CXCL13, CXCL5, CXCL6, CXCL9, CXCR5, CXCR6, CYP2F1, DAPK2, DCLK1, DES, DGKG, DIRAS3, DMBT1, DNAJB9, DPP6, DUOX1, ECSCR, EGFR, EHF, ELF3, ENAH, ENTPD1, EPCAM, ETV5, F3, FABP3, FAM184A, FAP, FAS, FASLG, FASN, FBN1, FCER1A, FCER2, FCGR1A, FCGR3A, FCMR, FCN1, FCN3, FGFBP2, FGFR4, FKBP11, FOXI1, FOXJ1, FOXP3, FSCN1, GJA5, GKN2, GLCCI1, GLIPR2, GNG11, GPI, GPR171, GPR183, GPR34, GPX2, GZMA, GZMB, GZMK, HAVCR2, HIF1A, HIGD1B, HLA-DRB1, HMGCS1, HP, HPGDS, HSPA6, ICA1, ICOS, IDO1, IFNG, IGF1, IGFBP3, IL33R, IL7R, IQGAP2, IRF8, ITGAM, ITGAX, ITGB4, KCNK3, KDR, KIT, KLF5, KLK11, KLRB1, KLRC1, KLRD1, KRT15, KRT19, KRT7, LAG3, LAMC3, LAMP3, LCK, LGALS3BP, LGR5, LGR6, LILRA4, LILRA5, LILRB2, LILRB4, LMOD1, LTBP2, LTF, LYVE1, MALL, MAP7, MARCO, MCEMP1, MEDAG, MET, MFAP5, MIS18BP1, MKI67, MMP12, MMP9, MMRN1, MPEG1, MS4A1, MS4A2, MS4A4A, MSLN, MTUS1, MUC1, MUC5B, MYC, MYH11, MYO6, MZB1, NCAM1, NCEH1, NFKB1, NID1, NKG7, NT5E, NTN4, NTRK2, OTUD7B, P2RX1, PAMR1, PCNA, PCOLCE2, PDCD1, PDCD1LG2, PDGFRA, PDGFRB, PDPN, PEBP4, PI3, PIM1, PIM2, PLA2G2A, PLA2G4F, PLA2G7, PLN, PLVAP, POU2AF1, PROX1, PTGS1, PTPRC, RAMP2, RARRES1, RBP4, RERGL, RETN, RGS5, RND1, RUNX3, S100A12, S100A7, S100B, SAMD3, SCEL, SEC11C, SELE, SELL, SELP, SEMA3B, SEMA3C, SERPINA3, SFRP2, SFTA2, SFTPD, SHANK3, SLC15A2, SLC18A2, SLC1A3, SLC2A1, SLC7A11, SLIT3, SMIM24, SOX2, SOX9, SPDEF, SPIB, STAT4, STC1, STEAP4, SVEP1, SYK, TACSTD2, TC2N, TCF7, TCL1A, TGFB1, TGFB2, TGFB3, THBS2, THY1, TIGIT, TM4SF18, TM4SF4, TMC5, TMEM100, TMPRSS2, TNFRSF13B, TNFRSF13C, TNFRSF17, TNFRSF18, TNFRSF9, TNFSF4, TNFSF9, TOP2A, TOX, TP63, TP73, TREM1, TREM2, TRPC6, TSPAN8, UBE2C, UPK1B, UPK3B, VEGFA, VSIG4, VSIR, VTCN1, VWF, WFS1, WNT2, WT1, ZNF683

Column: 41467_2025_63414_MOESM11_ESM.xlsx-Figure_5a-Unnamed_0; 41467_2025_63414_MOESM11_ESM.xlsx-Figure_5b-Unnamed_0
Genes (957): ABL1, ABL2, ACACB, ACE, ACKR1, ACKR3, ACKR4, ACP5, ACTA2, ACTG2, ACVR1, ACVR1B, ACVR2A, ACVRL1, ADGRA2, ADGRA3, ADGRE2, ADGRE5, ADGRF1, ADGRF3, ADGRF5, ADGRG1, ADGRG3, ADGRG5, ADGRG6, ADGRL1, ADGRL2, ADGRL4, ADGRV1, ADIPOQ, ADIRF, ADM2, AGR2, AHI1, AHR, AIF1, AKT1, ALCAM, ALOX5AP, ANGPT1, ANGPT2, ANGPTL1, ANKRD1, ANXA1, ANXA2, ANXA4, APOA1, APOC1, APOD, APOE, APP, AQP3, AR, AREG, ARF1, ARG1, ARHGDIB, ARID5B, ATF3, ATG10, ATG12, ATG5, ATM, ATP5F1B, ATP5F1E, ATR, AXL, AZGP1, AZU1, B2M, B3GNT7, BAG3, BASP1, BAX, BBLN, BCL2, BCL2L1, BECN1, BEST1, BGN, BID, BIRC3, BIRC5, BMP1, BMP2, BMP3, BMP4, BMP5, BMP7, BMPR1A, BMPR2, BRAF, BRCA1, BST1, BST2, BTF3, BTG1, BTK, C11orf96, C1QA, C1QB, C1QC, C5AR2, CACNA1C, CALB1, CALD1, CALM1, CALM2, CALM3, CAMP, CASP3, CASP8, CASR, CAV1, CCDC80, CCL11, CCL13, CCL15, CCL17, CCL18, CCL19, CCL2, CCL20, CCL21, CCL22, CCL26, CCL28, CCL5, CCL8, CCND1, CCR1, CCR10, CCR2, CCR5, CCR7, CCRL2, CD14, CD163, CD164, CD19, CD1C, CD2, CD209, CD22, CD24, CD27, CD274, CD276, CD28, CD300A, CD33, CD34, CD36, CD37, CD38, CD3D, CD3E, CD3G, CD4, CD40, CD40LG, CD44, CD47, CD48, CD52, CD53, CD55, CD58, CD59, CD5L, CD63, CD68, CD69, CD70, CD74, CD79A, CD80, CD81, CD83, CD84, CD86, CD8A, CD8B, CD9, CD93, CDH1, CDH11, CDH19, CDH5, CDKN1A, CDKN3, CEACAM1, CELSR1, CELSR2, CENPF, CFD, CFLAR, CHEK1, CHEK2, CHI3L1, CIDEA, CIITA, CLCF1, CLDN4, CLEC10A, CLEC12A, CLEC14A, CLEC1A, CLEC2B, CLEC2D, CLEC4A, CLEC4D, CLEC4E, CLEC5A, CLEC7A, CLOCK, CLU, CMKLR1, CNTFR, COL11A1, COL12A1, COL14A1, COL15A1, COL16A1, COL17A1, COL18A1, COL1A1, COL1A2, COL21A1, COL27A1, COL3A1, COL4A1, COL4A2, COL4A5, COL5A1, COL5A2, COL5A3, COL6A1, COL6A2, COL6A3, COL8A1, COL9A2, COL9A3, COTL1, COX4I2, COXFA4L2, CPA3, CPB1, CRIP1, CRP, CRYAB, CSF1, CSF1R, CSF2, CSF2RA, CSF2RB, CSF3, CSF3R, CSHL1, CSK, CSPG4, CST7, CSTB, CTLA4, CTNNB1, CTSD, CTSG, CTSW, CUZD1, CX3CL1, CX3CR1, CXCL10, CXCL12, CXCL13, CXCL14, CXCL16, CXCL17, CXCL5, CXCL8, CXCL9, CXCR1, CXCR2, CXCR3, CXCR4, CXCR5, CXCR6, CYP1B1, CYP2U1, CYSTM1, DCN, DDC, DDIT3, DDR1, DDR2, DHRS2, DLL1, DLL4, DMBT1, DNMT1, DNMT3A, DPP4, DPT, DST, DUSP1, DUSP2, DUSP4, DUSP5, DUSP6, EFNA1, EFNA4, EFNA5, EFNB1, EFNB2, EGF, EGFR, ELANE, EMP3, ENG, ENO1, ENTPD1, EOMES, EPCAM, EPHA2, EPHA3, EPHA4, EPHA7, EPHB2, EPHB3, EPHB4, EPHB6, EPOR, ERBB2, ERBB3, ESAM, ESR1, ETS1, ETV4, ETV5, EZH2, EZR, FABP4, FABP5, FAP, FAS, FASLG, FASN, FAU, FCER1G, FCGBP, FCRLA, FES, FFAR2, FFAR3, FFAR4, FGF1, FGF12, FGF13, FGF18, FGF2, FGF7, FGF9, FGFR1, FGFR2, FGFR3, FGG, FGR, FHIT, FKBP11, FKBP5, FLT1, FLT3LG, FN1, FOS, FOXF1, FOXP3, FPR1, FYB1, FYN, FZD1, FZD3, FZD4, FZD5, FZD6, FZD7, FZD8, G0S2, G6PD, GADD45B, GAS6, GATA3, GC, GCG, GDF15, GLUD1, GLUL, GNLY, GPBAR1, GPER1, GPNMB, GPR183, GPX1, GPX3, GSK3B, GSN, GSTP1, GZMA, GZMB, GZMH, GZMK, H2AZ1, H4C3, HAVCR2, HBB, HCK, HCST, HDAC1, HDAC11, HDAC3, HDAC4, HDAC5, HEXB, HEY1, HGF, HIF1A, HILPDA, HLA-DPA1, HLA-DPB1, HLA-DQA1, HLA-DRA, HMGB2, HMGCS1, HMGN2, HPGDS, HSD17B2, HSP90AA1, HSP90AB1, HSP90B1, HSPB1, HSPG2, HTT, IAPP, ICA1, ICAM1, ICAM2, ICAM3, ICOS, ICOSLG, IDO1, IER3, IFI27, IFI44L, IFI6, IFIH1, IFIT1, IFIT3, IFITM1, IFITM3, IFNAR1, IFNAR2, IFNG, IFNGR1, IFNGR2, IGF1, IGF1R, IGF2, IGF2R, IGFBP3, IGFBP5, IGFBP6, IGFBP7, IKZF3, IL10, IL10RA, IL10RB, IL11, IL11RA, IL12A, IL12B, IL12RB1, IL12RB2, IL13RA1, IL15, IL15RA, IL16, IL17A, IL17B, IL17D, IL17RA, IL17RB, IL17RE, IL18, IL18R1, IL1A, IL1B, IL1R1, IL1R2, IL1RAP, IL1RN, IL2, IL20, IL20RA, IL22RA1, IL23A, IL24, IL27RA, IL2RA, IL2RB, IL2RG, IL32, IL33, IL33R, IL34, IL36G, IL3RA, IL4R, IL6, IL6R, IL6ST, IL7, IL7R, INHA, INHBA, INHBB, INS, INSIG1, INSR, IRF3, IRF4, ISG15, ITGA1, ITGA2, ITGA3, ITGA5, ITGA6, ITGA8, ITGA9, ITGAE, ITGAL, ITGAM, ITGAV, ITGAX, ITGB1, ITGB2, ITGB4, ITGB5, ITGB6, ITGB8, ITK, ITM2A, ITM2B, JAG1, JAK1, JAK2, JCHAIN, JUN, JUNB, KDR, KIT, KITLG, KLF2, KLK3, KLRB1, KLRF1, KLRK1, KRAS, KRT1, KRT10, KRT13, KRT14, KRT15, KRT16, KRT17, KRT18, KRT19, KRT20, KRT23, KRT4, KRT5, KRT7, KRT8, KRT80, KRT86, LAG3, LAIR1, LAMA4, LAMP2, LAMP3, LCN2, LDB2, LDHA, LDLR, LEFTY1, LEP, LGALS1, LGALS3, LGALS3BP, LGR5, LIF, LIFR, LMNA, LMTK1, LPAR5, LTB, LTBR, LTF, LUM, LY6D, LY75, LYN, LYVE1, LYZ, MAF, MAML2, MAP2K1, MAPK13, MAPK14, MARCKSL1, MARCO, MB, MECOM, MERTK, MET, MFAP5, MGP, MIF, MKI67, MMP1, MMP12, MMP14, MMP19, MMP2, MMP7, MMP9, MPO, MRC1, MRC2, MS4A1, MS4A4A, MS4A6A, MSMB, MSR1, MST1R, MT1X, MT2A, MTOR, MX1, MXRA8, MYC, MYH11, MYH6, MYL12A, MYL4, MYL7, MYL9, MZB1, NACA, NCAM1, NCR1, NDRG1, NELL2, NFKB1, NFKBIA, NGFR, NKG7, NLRC4, NLRC5, NLRP1, NLRP2, NLRP3, NOD2, NOSIP, NOTCH1, NOTCH2, NOTCH3, NPPC, NPR1, NPR2, NPR3, NR1H2, NR1H3, NR2F2, NR3C1, NRG1, NRXN1, NRXN3, NTRK2, NUPR1, NUSAP1, OAS1, OAS2, OAS3, OASL, OLFM4, OLR1, OSM, OSMR, P2RX5, PARP1, PCNA, PDCD1, PDCD1LG2, PDGFA, PDGFB, PDGFC, PDGFD, PDGFRA, PDGFRB, PDS5A, PECAM1, PFN1, PGF, PGK1, PGR, PHLDA2, PIGR, PLAC8, PLAC9, PLCG1, PLD3, PNOC, POU5F1, PPARA, PPARD, PPARG, PPIA, PRF1, PROX1, PRSS2, PRTN3, PSCA, PSD3, PTEN, PTGDR2, PTGDS, PTGES, PTGES2, PTGES3, PTGIS, PTGS1, PTGS2, PTK2, PTK6, PTPRC, PTPRCAP, PTTG1, PXDN, QRFPR, RAC1, RAC2, RACK1, RAG1, RAMP1, RAMP3, RARA, RARB, RARG, RARRES1, RARRES2, RB1, RBM47, RBPJ, REG1A, RELA, RELT, RGCC, RGS1, RGS13, RGS2, RGS5, RIGI, RNF43, ROR1, RORA, RPL21, RPL22, RPL32, RPL34, RPL37, RPS4Y1, RSPO3, RUNX3, RXRA, RXRB, RYK, RYR2, S100A10, S100A2, S100A4, S100A6, S100A8, S100A9, S100B, S100P, SAT1, SCG5, SCGB3A1, SEC23A, SEC61G, SELENOP, SELL, SELPLG, SERPINA1, SERPINA3, SERPINB5, SERPINH1, SFN, SH3BGRL3, SIGIRR, SLA, SLC2A1, SLC40A1, SLCO2B1, SLPI, SMAD2, SMAD3, SMAD4, SMARCB1, SMO, SNAI1, SNAI2, SOD1, SOD2, SORBS1, SOSTDC1, SOX2, SOX4, SOX9, SPARCL1, SPINK1, SPOCK2, SPP1, SPRY2, SPRY4, SQLE, SQSTM1, SRC, SREBF1, SRGN, SRSF2, SST, ST6GAL1, ST6GALNAC3, STAT1, STAT3, STAT4, STAT5A, STAT5B, STAT6, STMN1, SYK, TACSTD2, TAGLN, TAP1, TAP2, TBX21, TCAP, TCF7, TCL1A, TEK, TFEB, TGFB1, TGFB2, TGFB3, TGFBI, TGFBR1, TGFBR2, THBS1, THBS2, THSD4, TIE1, TIGIT, TIMP1, TLR1, TLR2, TLR3, TLR4, TLR5, TLR7, TLR8, TM4SF1, TNF, TNFAIP6, TNFRSF10A, TNFRSF10B, TNFRSF10D, TNFRSF11A, TNFRSF11B, TNFRSF12A, TNFRSF13B, TNFRSF14, TNFRSF17, TNFRSF18, TNFRSF19, TNFRSF1A, TNFRSF1B, TNFRSF21, TNFRSF4, TNFRSF9, TNFSF10, TNFSF12, TNFSF13B, TNFSF14, TNFSF15, TNFSF4, TNFSF8, TNFSF9, TNNC1, TNNT2, TOP2A, TOX, TP53, TPI1, TPM1, TPM2, TSC22D1, TSHZ2, TTN, TTR, TUBB, TUBB4B, TWIST1, TWIST2, TXK, TYK2, TYMS, TYROBP, UBA52, UBE2C, UPK3A, VCAM1, VCAN, VEGFA, VEGFB, VEGFC, VEGFD, VHL, VIM, VPREB3, VSIR, VTN, VWA1, VWF, WIF1, WNT10B, WNT11, WNT3, WNT5A, WNT5B, WNT7A, WNT7B, WNT9A, XBP1, XKR4, YBX3, YES1, ZBTB16, ZFP36

Column: 41467_2025_63414_MOESM11_ESM.xlsx-Figure_5a-Unnamed_4; 41467_2025_63414_MOESM11_ESM.xlsx-Figure_5b-Unnamed_4
Genes (493): ACKR3, ACTA2, ADAMTS4, AKT1, AKT2, AKT3, AMOTL2, ANGPT1, ANGPT2, APC, ARAF, ARG1, ASCL2, ATF3, ATM, ATR, AURKA, AURKB, AXIN2, BAK1, BAX, BCL2, BCL2L1, BIRC5, BLK, BMI1, BMP1, BRAF, BRCA1, BRD4, BST2, BTLA, BUB1, C1QC, CA7, CA9, CASP8, CAV1, CCL1, CCL11, CCL17, CCL2, CCL22, CCL26, CCL28, CCL3, CCL5, CCL7, CCL8, CCNB1, CCND1, CCNE1, CCR1, CCR10, CCR2, CCR3, CCR4, CCR5, CCR6, CCR7, CCR8, CD14, CD160, CD163, CD177, CD19, CD1B, CD1C, CD1E, CD2, CD207, CD209, CD22, CD226, CD244, CD248, CD27, CD274, CD276, CD28, CD3D, CD3E, CD3G, CD4, CD40, CD40LG, CD5, CD68, CD70, CD79A, CD79B, CD80, CD83, CD86, CD8A, CD8B, CDCA7, CDH1, CDH5, CDK2, CDK4, CDK6, CDKN1A, CDKN1B, CEACAM1, CEACAM8, CEBPB, CHEK1, CHEK2, CIITA, CLCA1, CLDN5, CLEC14A, CLEC4C, CMKLR1, COL11A1, COL1A1, COL4A1, COL5A1, COL6A3, COXFA4L2, CR2, CREBBP, CSF1, CSF1R, CSF2, CSF2RA, CSF3, CSF3R, CTLA4, CTNNB1, CTSG, CTSW, CX3CL1, CX3CR1, CXCL1, CXCL10, CXCL11, CXCL12, CXCL16, CXCL2, CXCL5, CXCL8, CXCL9, CXCR1, CXCR2, CXCR3, CXCR4, CXCR5, CXCR6, CYBB, DDIT3, DERL3, DES, DIABLO, DKK1, DNMT1, DNMT3A, DUSP1, DUSP6, E2F1, EGF, EGFR, EGR1, ELANE, ELN, ENG, EOMES, EPCAM, EPHA2, EPHA4, EPHB3, EPHB4, ERBB2, ERBB3, ESCO2, ETS1, EZH2, FABP2, FAP, FASLG, FBLN1, FCER1A, FCER2, FCGR3A, FCRL5, FFAR2, FGF1, FGF2, FGFBP2, FGFR1, FGFR2, FGFR3, FLI1, FLT1, FLT4, FN1, FOS, FOSL1, FOXM1, FOXP3, FZD7, GATA3, GNLY, GPX3, GZMA, GZMB, GZMH, GZMK, HAVCR2, HDAC1, HDAC3, HGF, HIF1A, HLA-B, HLA-C, HLA-DMA, HLA-DPA1, HLA-DPB1, HLA-DQA1, HLA-DRA, HLA-DRB1, HRAS, ICAM1, ICAM2, ICAM3, ICOS, ICOSLG, IDH1, IDO1, IDO2, IFITM1, IFNAR1, IFNAR2, IFNB1, IFNG, IFNGR1, IFNGR2, IGF1, IGF1R, IKBKB, IKZF2, IKZF4, IL10, IL12A, IL12B, IL12RB2, IL13, IL17A, IL1B, IL1R2, IL21, IL22, IL23A, IL2RA, IL2RB, IL3RA, IL4, IL4I1, IL5RA, IL6, IL6R, INSR, IRF3, IRF4, IRF5, IRS1, ITGA1, ITGA4, ITGA5, ITGAM, ITGAX, ITGB1, ITGB2, ITK, JAK1, JUN, JUNB, KDR, KIT, KITLG, KLF2, KLRB1, KLRF1, KLRG1, KLRK1, KRAS, LAG3, LAMB3, LAMC2, LAMP3, LDHA, LEF1, LGR5, LGR6, LMNA, LOX, LRP1, LRP5, LRP6, LYZ, MAFB, MAML1, MAP2K1, MARCO, MCM2, MCM6, MET, MFAP5, MKI67, MLH1, MMP1, MMP11, MMP12, MMP2, MMP7, MMP9, MMRN1, MMRN2, MPO, MRC1, MS4A1, MSH2, MSH3, MSH6, MSR1, MTOR, MUC1, MUC2, MUC4, MYBL2, MYC, MYH11, MZB1, NCAM1, NCOR2, NCR1, NCR3, NEDD4, NF1, NFE2L2, NFKB1, NFKB2, NFKBIA, NKG7, NLRC5, NOS2, NOS3, NOTCH1, NRAS, NRP1, PAX5, PCNA, PDCD1, PDCD1LG2, PDGFA, PDGFB, PDGFC, PDGFRA, PDGFRB, PDK1, PDK4, PDPN, PECAM1, PGF, PGLYRP1, PIK3CA, PIK3CG, PKIB, PKM, PLA2G2A, PLK1, PLOD2, PLVAP, PMS2, POU2AF1, PPARD, PPARGC1A, PREX2, PRF1, PRKCA, PROK2, PROX1, PRTN3, PTEN, PTGDR2, PTGS2, PTK2, PTPRC, RAF1, RB1, RELA, RET, RGMB, ROR1, RORC, ROS1, S100A9, SELL, SELP, SELPLG, SERPINA1, SERPINE1, SFRP2, SH2D1B, SHARPIN, SIGLEC1, SLC13A3, SLC26A3, SMAD2, SMARCA4, SMO, SMOC2, SNAI1, SNAI2, SOCS3, SOD2, SOX2, SOX9, SPP1, SPRY2, SRC, SRPRB, STAP1, STAT1, STAT3, STAT4, STAT5A, STAT6, STING1, TAP1, TAP2, TAPBP, TBK1, TBX10, TBX21, TBX3, TCF7L2, TCL1A, TEAD1, TEAD4, TEK, TGFB1, TGFB2, TGFB3, TGFBI, TGFBR1, TGFBR2, TGFBR3, TGM2, THBD, TIGIT, TLR1, TLR2, TLR9, TMEM37, TMEM59, TNC, TNF, TNFRSF13B, TNFRSF13C, TNFRSF17, TNFRSF18, TNFRSF4, TNFRSF9, TNFSF10, TNFSF4, TNFSF9, TP53, TP63, TRAT1, TREM2, TSC1, TSC2, TWIST1, VCAM1, VEGFA, VEGFB, VEGFC, VSIR, VTN, VWF, WNT3, WNT3A, WNT5A, WWTR1, XBP1, XCL1, XCR1, YAP1, ZAP70, ZBED2, ZEB1

Column: 41467_2025_63414_MOESM11_ESM.xlsx-Figure_5a-Unnamed_8; 41467_2025_63414_MOESM11_ESM.xlsx-Figure_5a-Unnamed_12; 41467_2025_63414_MOESM11_ESM.xlsx-Figure_5b-Unnamed_8; 41467_2025_63414_MOESM11_ESM.xlsx-Figure_5b-Unnamed_12
Genes (333): ACE, ACE2, ACKR1, ADAM17, ADAM28, ADAMTS1, ADGRL4, AGER, AGR3, AIF1, ANPEP, APOD, APOLD1, AQP9, AREG, ARG1, ARL14, ASCL1, ASCL2, ASCL3, ATP1B1, B2M, BAIAP2L1, BANK1, BCAS1, BMX, CA4, CALB2, CCDC78, CCL18, CCL19, CCL2, CCL21, CCL3, CCL5, CCL8, CCNA1, CCNB2, CCR7, CD14, CD163, CD19, CD1A, CD1C, CD2, CD24, CD247, CD27, CD274, CD276, CD28, CD300E, CD33, CD34, CD38, CD3D, CD3E, CD4, CD40, CD40LG, CD44, CD68, CD70, CD79A, CD80, CD86, CD8A, CD8B, CDH1, CDK1, CEACAM8, CENPF, CFB, CFTR, CHIT1, CLDN5, CLEC10A, CLEC12A, CLEC4E, CNN1, COL5A2, COL8A1, CP, CR2, CSPG4, CSTA, CTLA4, CTSL, CTTN, CXCL10, CXCL11, CXCL13, CXCL5, CXCL6, CXCL9, CXCR5, CXCR6, CYP2F1, DAPK2, DCLK1, DES, DGKG, DIRAS3, DMBT1, DNAJB9, DPP6, DUOX1, ECSCR, EGFR, EHF, ELF3, ENAH, ENTPD1, EPCAM, ETV5, F3, FABP3, FAM184A, FAP, FAS, FASLG, FASN, FBN1, FCER1A, FCER2, FCGR1A, FCGR3A, FCMR, FCN1, FCN3, FGFBP2, FGFR4, FKBP11, FOXI1, FOXJ1, FOXP3, FSCN1, GJA5, GKN2, GLCCI1, GLIPR2, GNG11, GPI, GPR171, GPR183, GPR34, GPX2, GZMA, GZMB, GZMK, HAVCR2, HIF1A, HIGD1B, HLA-DRB1, HMGCS1, HP, HPGDS, HSPA6, ICA1, ICOS, IDO1, IFNG, IGF1, IGFBP3, IL33R, IL7R, IQGAP2, IRF8, ITGAM, ITGAX, ITGB4, KCNK3, KDR, KIT, KLF5, KLK11, KLRB1, KLRD1, KRT15, KRT19, KRT7, LAG3, LAMC3, LAMP3, LCK, LGALS3BP, LGR5, LGR6, LILRA4, LILRA5, LILRB2, LILRB4, LMOD1, LTBP2, LTF, LYVE1, MALL, MAP7, MARCO, MCEMP1, MEDAG, MET, MFAP5, MIS18BP1, MKI67, MMP12, MMP9, MMRN1, MPEG1, MS4A1, MS4A2, MS4A4A, MSLN, MTUS1, MUC1, MUC5B, MYC, MYH11, MYO6, MZB1, NCAM1, NCEH1, NFKB1, NID1, NKG7, NT5E, NTN4, NTRK2, OTUD7B, P2RX1, PAMR1, PCNA, PCOLCE2, PDCD1, PDCD1LG2, PDGFRA, PDGFRB, PDPN, PEBP4, PI3, PIM1, PIM2, PLA2G2A, PLA2G4F, PLA2G7, PLN, PLVAP, POU2AF1, PROX1, PTGS1, PTPRC, RAMP2, RARRES1, RBP4, RERGL, RETN, RGS5, RND1, RUNX3, S100A12, S100A7, S100B, SAMD3, SCEL, SEC11C, SELE, SELL, SELP, SEMA3B, SEMA3C, SERPINA3, SFRP2, SFTA2, SFTPD, SHANK3, SLC15A2, SLC18A2, SLC1A3, SLC2A1, SLC7A11, SLIT3, SMIM24, SOX2, SOX9, SPDEF, SPIB, STAT4, STC1, STEAP4, SVEP1, SYK, TACSTD2, TC2N, TCF7, TCL1A, TGFB1, TGFB2, TGFB3, THBS2, THY1, TIGIT, TM4SF18, TM4SF4, TMC5, TMEM100, TMPRSS2, TNFRSF13B, TNFRSF13C, TNFRSF17, TNFRSF18, TNFRSF9, TNFSF4, TNFSF9, TOP2A, TOX, TP63, TP73, TREM1, TREM2, TRPC6, TSPAN8, UBE2C, UPK1B, UPK3B, VEGFA, VSIG4, VSIR, VTCN1, VWF, WFS1, WNT2, WT1, ZNF683

Column: 41467_2025_63414_MOESM11_ESM.xlsx-Figure_6a-Unnamed_0
Genes (152): ACE, ACKR1, ADGRL4, AIF1, APOD, AREG, ARG1, B2M, CCL18, CCL19, CCL2, CCL21, CCL5, CCL8, CCR7, CD14, CD163, CD19, CD1C, CD2, CD24, CD27, CD274, CD276, CD28, CD33, CD34, CD38, CD3D, CD3E, CD4, CD40, CD40LG, CD44, CD68, CD70, CD79A, CD80, CD86, CD8A, CD8B, CDH1, CENPF, CLEC10A, CLEC12A, CLEC4E, COL5A2, COL8A1, CSPG4, CTLA4, CXCL10, CXCL13, CXCL5, CXCL9, CXCR5, CXCR6, DMBT1, EGFR, ENTPD1, EPCAM, ETV5, FAP, FAS, FASLG, FASN, FKBP11, FOXP3, GPR183, GZMA, GZMB, GZMK, HAVCR2, HIF1A, HMGCS1, HPGDS, ICA1, ICOS, IDO1, IFNG, IGF1, IGFBP3, IL33R, IL7R, ITGAM, ITGAX, ITGB4, KDR, KIT, KLRB1, KRT15, KRT19, KRT7, LAG3, LAMP3, LGALS3BP, LGR5, LTF, LYVE1, MARCO, MET, MFAP5, MKI67, MMP12, MMP9, MS4A1, MS4A4A, MYC, MYH11, MZB1, NCAM1, NFKB1, NKG7, NTRK2, PCNA, PDCD1, PDCD1LG2, PDGFRA, PDGFRB, PROX1, PTGS1, PTPRC, RARRES1, RGS5, RUNX3, S100B, SELL, SERPINA3, SLC2A1, SOX2, SOX9, STAT4, SYK, TACSTD2, TCF7, TCL1A, TGFB1, TGFB2, TGFB3, THBS2, TIGIT, TNFRSF13B, TNFRSF17, TNFRSF18, TNFRSF9, TNFSF4, TNFSF9, TOP2A, TOX, UBE2C, VEGFA, VSIR, VWF

Column: 41467_2025_63414_MOESM11_ESM.xlsx-Figure_6a-Unnamed_4; 41467_2025_63414_MOESM11_ESM.xlsx-Figure_6b-Unnamed_4
Genes (118): ARG1, ASCL2, CCL2, CCL3, CCL4, CCL5, CCL8, CCR7, CD14, CD163, CD19, CD1C, CD2, CD27, CD274, CD276, CD28, CD3D, CD3E, CD4, CD40, CD40LG, CD68, CD70, CD79A, CD80, CD86, CD8A, CD8B, CDH1, CEACAM8, CLDN5, CR2, CTLA4, CXCL10, CXCL11, CXCL5, CXCL9, CXCR5, CXCR6, DES, EGFR, EPCAM, FAP, FASLG, FCER1A, FCER2, FCGR3A, FGFBP2, FOXP3, GZMA, GZMB, GZMK, HAVCR2, HIF1A, ICOS, IDO1, IFNG, IGF1, ITGAM, ITGAX, KDR, KIT, KLRB1, KLRC1, LAG3, LAMP3, LGR5, LGR6, MARCO, MET, MFAP5, MKI67, MMP12, MMP9, MMRN1, MS4A1, MUC1, MYC, MYH11, MZB1, NCAM1, NFKB1, NKG7, PCNA, PDCD1, PDCD1LG2, PDGFRA, PDGFRB, PDPN, PLA2G2A, PLVAP, POU2AF1, PROX1, PTPRC, SELL, SELP, SFRP2, SOX2, SOX9, STAT4, TCL1A, TGFB1, TGFB2, TGFB3, TIGIT, TNFRSF13B, TNFRSF13C, TNFRSF17, TNFRSF18, TNFRSF9, TNFSF4, TNFSF9, TP63, TREM2, VEGFA, VSIR, VWF

Column: 41467_2025_63414_MOESM11_ESM.xlsx-Figure_6a-Unnamed_8; 41467_2025_63414_MOESM11_ESM.xlsx-Figure_6b-Unnamed_8
Genes (302): ACKR3, ACTA2, AKT1, ANGPT1, ANGPT2, ARG1, ATF3, ATM, ATR, BAX, BCL2, BCL2L1, BIRC5, BMP1, BRAF, BRCA1, BST2, C1QC, CASP8, CAV1, CCL11, CCL17, CCL2, CCL22, CCL26, CCL28, CCL5, CCL8, CCND1, CCR1, CCR10, CCR2, CCR5, CCR7, CD14, CD163, CD19, CD1C, CD2, CD209, CD22, CD27, CD274, CD276, CD28, CD3D, CD3E, CD3G, CD4, CD40, CD40LG, CD68, CD70, CD79A, CD80, CD83, CD86, CD8A, CD8B, CDH1, CDH5, CDKN1A, CEACAM1, CHEK1, CHEK2, CIITA, CLEC14A, CMKLR1, COL11A1, COL1A1, COL4A1, COL5A1, COL6A3, COXFA4L2, CSF1, CSF1R, CSF2, CSF2RA, CSF3, CSF3R, CTLA4, CTNNB1, CTSG, CTSW, CX3CL1, CX3CR1, CXCL10, CXCL12, CXCL16, CXCL5, CXCL8, CXCL9, CXCR1, CXCR2, CXCR3, CXCR4, CXCR5, CXCR6, DDIT3, DNMT1, DNMT3A, DUSP1, DUSP6, EGF, EGFR, ELANE, ENG, EOMES, EPCAM, EPHA2, EPHA4, EPHB3, EPHB4, ERBB2, ERBB3, ETS1, EZH2, FAP, FASLG, FFAR2, FGF1, FGF2, FGFR1, FGFR2, FGFR3, FLT1, FN1, FOS, FOXP3, FZD7, GATA3, GNLY, GPX3, GZMA, GZMB, GZMH, GZMK, HAVCR2, HDAC1, HDAC3, HGF, HIF1A, HLA-DPA1, HLA-DPB1, HLA-DQA1, HLA-DRA, ICAM1, ICAM2, ICAM3, ICOS, ICOSLG, IDO1, IFITM1, IFNAR1, IFNAR2, IFNG, IFNGR1, IFNGR2, IGF1, IGF1R, IL10, IL12A, IL12B, IL12RB2, IL17A, IL1B, IL1R2, IL23A, IL2RA, IL2RB, IL3RA, IL6, IL6R, INSR, IRF3, IRF4, ITGA1, ITGA5, ITGAM, ITGAX, ITGB1, ITGB2, ITK, JAK1, JUN, JUNB, KDR, KIT, KITLG, KLF2, KLRB1, KLRF1, KLRK1, KRAS, LAG3, LAMP3, LDHA, LGALS9, LGR5, LMNA, LYZ, MAP2K1, MARCO, MET, MFAP5, MKI67, MMP1, MMP12, MMP2, MMP7, MMP9, MPO, MRC1, MS4A1, MSR1, MTOR, MYC, MYH11, MZB1, NCAM1, NCR1, NFKB1, NFKBIA, NKG7, NLRC5, NOTCH1, PCNA, PDCD1, PDCD1LG2, PDGFA, PDGFB, PDGFC, PDGFRA, PDGFRB, PECAM1, PGF, PPARD, PRF1, PROX1, PRTN3, PTEN, PTGDR2, PTGS2, PTK2, PTPRC, RB1, RELA, ROR1, S100A9, SELL, SELPLG, SERPINA1, SMAD2, SMO, SNAI1, SNAI2, SOD2, SOX2, SOX9, SPP1, SPRY2, SRC, STAT1, STAT3, STAT4, STAT5A, STAT6, TAP1, TAP2, TBX21, TCL1A, TEK, TGFB1, TGFB2, TGFB3, TGFBI, TGFBR1, TGFBR2, TIGIT, TLR1, TLR2, TNF, TNFRSF13B, TNFRSF17, TNFRSF18, TNFRSF4, TNFRSF9, TNFSF10, TNFSF4, TNFSF9, TP53, TWIST1, VCAM1, VEGFA, VEGFB, VEGFC, VSIR, VTN, VWF, WNT3, WNT5A, XBP1

Column: 41467_2025_63414_MOESM11_ESM.xlsx-Figure_6b-Unnamed_0
Genes (93): ARG1, CCL2, CCL5, CCL8, CCR7, CD14, CD163, CD19, CD1C, CD2, CD27, CD274, CD276, CD28, CD3D, CD3E, CD4, CD40, CD40LG, CD68, CD70, CD79A, CD80, CD86, CD8A, CD8B, CDH1, CTLA4, CXCL10, CXCL5, CXCL9, CXCR5, CXCR6, EGFR, EPCAM, FAP, FASLG, FOXP3, GZMA, GZMB, GZMK, HAVCR2, HIF1A, ICOS, IDO1, IFNG, IGF1, ITGAM, ITGAX, KDR, KIT, KLRB1, LAG3, LAMP3, LGR5, MARCO, MET, MFAP5, MKI67, MMP12, MMP9, MS4A1, MYC, MYH11, MZB1, NCAM1, NFKB1, NKG7, PCNA, PDCD1, PDCD1LG2, PDGFRA, PDGFRB, PROX1, PTPRC, SELL, SOX2, SOX9, STAT4, TCL1A, TGFB1, TGFB2, TGFB3, TIGIT, TNFRSF13B, TNFRSF17, TNFRSF18, TNFRSF9, TNFSF4, TNFSF9, VEGFA, VSIR, VWF
